Source: Rummagene, which extracts columns of genes from supplementary tables. Genes are given as human symbols even where the study used another organism, and not in the table's order.

Genes (119): PAEP AGPAT2 SURF1 PNPLA7 BRD3 AJM1 RXRA TPRN TUBB4B NRARP VAV2 MRPL41 ARRDC1 GLT6D1 PPP1R26 LCN9 NELFB QSOX2 DPP7 ABO TMEM141 STKLD1 CEL NPDC1 SURF6 CAMSAP1 TMEM250 DNLZ CACNA1B DPH7 NDOR1 ENTPD8 NOXA1 PMPCA DIPK1B TMEM203 RALGDS PAXX GTF3C5 UBAC1 LCN8 RNF224 REXO4 ABCA2 OBP2B PHPT1 MED22 RPL7A GFI1B CARD9 SURF4 LCN6 FAM163B WDR5 PIERCE1 TOR4A EHMT1 FCN1 SLC34A3 PTGDS ADAMTS13 UAP1L1 CLIC3 LCNL1 LRRC26 TRAF2 STPG3 FCN2 MRPS2 EGFL7 GRIN1 MYMK MAMDC4 MAN1B1 ENTR1 NOTCH1 RNF208 NSMF LHX3 FBXW5 FUT7 TSC1 CIMIP2A CYSRT1 SOHLH1 SEC16A ZMYND19 SPACA9 SARDH ADAMTSL2 C8G GBGT1 LCN12 AK8 ENTPD2 CACFD1 SAPCD2 LCN15 EDF1 COL5A1 OLFM1 LCN10 KCNT1 ANAPC2 INPP5E CCDC183 LCN1 RABL6 GPSM1 TMEM210 SSNA1 NACC2 DBH EXD3 BRD3OS SNAPC4 OBP2A SURF2 SLC2A6
Column: 41598_2017_9765_MOESM2_ESM.xls-Sheet1-Unnamed_3
Caption: containing all the data used to prepare this figure is found in Supplementary Table **2**  Supplementary Table 2

Genes (102): SOHLH1 MAN1B1 PRSS21 SEC16A MAMDC4 FCN2 SLC2A6 RNF224 NELFB FBXW5 DBH EGFL7 SURF6 EHMT1 NOTCH1 SNAPC4 CLIC3 DPH7 ABCA2 TUBB4B GRIN1 ZMYND19 OBP2B ZG16B KCNT1 RPL7A C8G FCN1 EXD3 TMEM203 REXO4 UAP1L1 MED22 SSNA1 LHX3 LRRC26 RXRA BRD3 RNF208 FAM163B LCN12 ENTR1 GPSM1 NDOR1 PMPCA PPP1R26 SURF1 DPP7 OLFM1 NRARP SARDH TSC1 CEL LCN1 TOR4A CCDC183 LCN9 LCN8 UBAC1 CAMSAP1 ABO NPDC1 INPP5E TPRN MYMK EDF1 MRPL41 TRAF2 TMEM210 WDR5 PAEP CARD9 ENTPD8 PNPLA7 GTF3C5 SURF4 DIPK1B SURF2 DNLZ CIMIP2A ADAMTS13 ENTPD2 MRPS2 AK8 SAPCD2 ARRDC1 CACFD1 ANAPC2 GBGT1 TMEM141 LCN15 VAV2 RALGDS CACNA1B ADAMTSL2 AGPAT2 NOXA1 GFI1B SLC34A3 NACC2 QSOX2 GLT6D1
Column: 41598_2017_9765_MOESM2_ESM.xls-Sheet1-Unnamed_4
Caption: containing all the data used to prepare this figure is found in Supplementary Table **2**  Supplementary Table 2

Genes (98): RPL7A SLC2A6 CARD9 NACC2 ZMYND19 EHMT1 SSNA1 MED22 PTGDS FCN2 CCDC183 ENTPD8 TMEM141 CACFD1 NELFB CLIC3 GBGT1 DNLZ GFI1B AGPAT2 UAP1L1 ADAMTSL2 NPDC1 SAPCD2 DIPK1B NRARP VAV2 NOTCH1 TPRN TMEM210 PNPLA7 GPSM1 MYMK LRRC26 MAN1B1 TSC1 DBH RNF224 RALGDS CACNA1B OBP2B KCNT1 GTF3C5 SLC34A3 PHPT1 GRIN1 COL5A1 ENTR1 CIMIP2A SEC16A NDOR1 DPH7 EXD3 FBXW5 REXO4 DPP7 ABCA2 PAEP AK8 MRPS2 ANAPC2 FAM163B LHX3 TRAF2 TOR4A NSMF SARDH NOXA1 LCN1 QSOX2 FCN1 ENTPD2 PPP1R26 BRD3 WDR5 LCN15 UBAC1 SNAPC4 EDF1 RNF208 GLT6D1 EGFL7 INPP5E SURF4 LCN12 RABL6 PMPCA SURF1 C8G CEL SURF6 LCN9 MRPL41 SOHLH1 MAMDC4 OLFM1 SURF2 LCN8
Column: 41598_2017_9765_MOESM2_ESM.xls-Sheet1-Unnamed_5
Caption: containing all the data used to prepare this figure is found in Supplementary Table **2**  Supplementary Table 2

Genes (97): SAPCD2 COL5A1 ENTPD2 PPP1R26 NSMF GFI1B CARD9 LCN9 MYMK CEL LCN6 SURF1 DIPK1B LCN1 SLC34A3 DNLZ SLC2A6 TUBB4B INPP5E NPDC1 DPP7 NRARP ADAMTS13 FAM163B QSOX2 ANAPC2 SURF2 ENTR1 CACFD1 FCN1 CACNA1B GBGT1 MAMDC4 LRRC26 LCN12 NACC2 PTGDS SARDH MAN1B1 RXRA CCDC183 MRPS2 NOTCH1 SSNA1 MED22 TPRN TSC1 OLFM1 SURF6 RALGDS VAV2 PNPLA7 ADAMTSL2 LCN15 ARRDC1 WDR5 RNF224 EGFL7 GRIN1 EXD3 SOHLH1 CAMSAP1 SEC16A MRPL41 SNAPC4 EHMT1 PAEP DPH7 ZMYND19 ABCA2 TRAF2 AGPAT2 CLIC3 UAP1L1 REXO4 FCN2 GPSM1 RNF208 LHX3 NELFB C8G EDF1 RPL7A GLT6D1 FUT7 CIMIP2A RABL6 PHPT1 GTF3C5 BRD3 NDOR1 UBAC1 KCNT1 TMEM210 TMEM203 FBXW5 DBH
Column: 41598_2017_9765_MOESM2_ESM.xls-Sheet1-Unnamed_6
Caption: containing all the data used to prepare this figure is found in Supplementary Table **2**  Supplementary Table 2

Genes (90): CCDC183 GLT6D1 MRPL41 GFI1B UAP1L1 INPP5E LRRC26 SEC16A MAMDC4 NELFB DPP7 SOHLH1 SURF6 PMPCA EGFL7 SURF1 PPP1R26 FBXW5 MAN1B1 NSMF CARD9 CLIC3 LCN10 FAM163B TOR4A GPSM1 VAV2 AGPAT2 TPRN RALGDS NOXA1 ZMYND19 TSC1 TRAF2 LCN15 SARDH ADAMTSL2 LCN9 DBH QSOX2 NPDC1 BRD3 DPH7 ARRDC1 SSNA1 TMEM141 AK8 CACNA1B CACFD1 RPL7A EDF1 ANAPC2 GBGT1 RXRA PTGDS ADAMTS13 LCNL1 UBAC1 LCN8 GRIN1 ENTR1 ABO SAPCD2 SNAPC4 MRPS2 RABL6 DNLZ C8G NACC2 WDR5 CAMSAP1 RNF224 SURF4 CIMIP2A SLC34A3 MYMK TMEM203 SURF2 RNF208 ENTPD8 TMEM210 SLC2A6 REXO4 DIPK1B MED22 OLFM1 COL5A1 LCN6 LHX3 PHPT1
Column: 41598_2017_9765_MOESM2_ESM.xls-Sheet1-Unnamed_7
Caption: containing all the data used to prepare this figure is found in Supplementary Table **2**  Supplementary Table 2

Genes (99): FCN1 SEC16A OLFM1 NOTCH1 EGFL7 C8G DBH LCN1 LCN8 SURF6 INPP5E EXD3 UBAC1 NPDC1 LCN10 TOR4A RABL6 RALGDS MRPS2 CLIC3 RXRA NOXA1 KCNT1 NSMF SOHLH1 PMPCA WDR5 SURF2 ENTR1 SURF1 SAPCD2 TANK LHX3 ENTPD2 CACNA1B SLC34A3 ARRDC1 REXO4 NRARP LCNL1 MYMK LCN12 EDF1 PPP1R26 TMEM141 DPH7 FUT7 QSOX2 AGPAT2 MAN1B1 TMEM203 GTF3C5 ADAMTS13 FBXW5 MRPL41 EHMT1 GPSM1 RPL7A ANAPC2 GLT6D1 NDOR1 DPP7 PNPLA7 AK8 CAMSAP1 UAP1L1 SARDH LCN9 RNF224 CACFD1 GFI1B GRIN1 SLC2A6 SSNA1 TSC1 MAMDC4 TUBB4B CIMIP2A ZMYND19 BRD3 NACC2 SNAPC4 CARD9 LRRC26 ENTPD8 ABCA2 CCDC183 CEL COL5A1 DIPK1B LCN15 VAV2 DNLZ NELFB SURF4 PTGDS TPRN MED22 LCN6
Column: 41598_2017_9765_MOESM2_ESM.xls-Sheet1-Unnamed_8
Caption: containing all the data used to prepare this figure is found in Supplementary Table **2**  Supplementary Table 2

Genes (89): AK8 CAMSAP1 UAP1L1 DIPK1B SLC34A3 KCNT1 PIERCE1 PAXX SURF6 SSNA1 SURF2 C8G AGPAT2 CACFD1 RXRA CCDC183 NOXA1 NSMF SOHLH1 GFI1B ENTPD2 NELFB PNPLA7 SURF1 DPP7 BRD3 TUBB4B LRRC26 SARDH CLIC3 TSC1 SNAPC4 FCN2 STKLD1 SEC16A NDOR1 ABCA2 TOR4A STPG3 PPP1R26 RNF208 ABO DNLZ SURF4 EHMT1 TMEM203 MRPS2 TRAF2 NOTCH1 INPP5E VAV2 NACC2 MAN1B1 LCN12 ENTR1 ADAMTS13 FBXW5 LCN10 CEL DPH7 WDR5 OBP2A ENTPD8 MAMDC4 GTF3C5 SLC2A6 CACNA1B RALGDS MYMK PMPCA LCN9 CIMIP2A GPSM1 UBAC1 SPACA9 OLFM1 AJM1 REXO4 ZMYND19 NPDC1 ANAPC2 SAPCD2 LCN15 MED22 EXD3 PTGDS GLT6D1 GBGT1 TPRN
Column: 41598_2017_9765_MOESM2_ESM.xls-Sheet1-Unnamed_9
Caption: containing all the data used to prepare this figure is found in Supplementary Table **2**  Supplementary Table 2

Genes (92): ENTR1 COL5A1 SURF2 MYMK GFI1B RNF208 INPP5E TMEM203 DBH RALGDS GBGT1 SSNA1 PTGDS CEL UBAC1 DPH7 LCN1 EDF1 NDOR1 CACFD1 SNAPC4 ABO SEC16A ABCA2 PPP1R26 CARD9 CLIC3 CCDC183 FBXW5 ENTPD8 WDR5 SURF6 SARDH AK8 FAM163B ADAMTS13 NSMF CAMSAP1 FUT7 MRPS2 PMPCA NELFB CIMIP2A TSC1 SOHLH1 OBP2B TMEM141 ANAPC2 LHX3 LRRC26 LCN15 SLC34A3 RNF224 MED22 C8G LCN12 RPL7A FCN1 LCN8 SURF1 UAP1L1 TPRN LCN9 PNPLA7 EHMT1 EGFL7 KCNT1 FCN2 TMEM210 RABL6 ZMYND19 VAV2 AGPAT2 SAPCD2 GRIN1 EXD3 MAMDC4 QSOX2 ADAMTSL2 SURF4 ENTPD2 SLC2A6 MRPL41 NOTCH1 TOR4A LCN6 GLT6D1 GPSM1 BRD3 DIPK1B REXO4 NOXA1
Column: 41598_2017_9765_MOESM2_ESM.xls-Sheet1-Unnamed_10
Caption: containing all the data used to prepare this figure is found in Supplementary Table **2**  Supplementary Table 2

Genes (103): LCN12 MYMK ADAMTSL2 NSMF UBAC1 SLC2A6 CCDC183 ENTR1 CIMIP2A TUBB4B ENTPD8 AGPAT2 MAN1B1 CARD9 LCN9 GLT6D1 TRAF2 DBH GRIN1 CACNA1B OLFM1 LRRC26 EHMT1 KCNT1 TMEM141 SSNA1 TMEM210 RNF224 ABO SURF6 VAV2 GTF3C5 SNAPC4 LCN1 CAMSAP1 DPP7 EGFL7 RALGDS GBGT1 RXRA FBXW5 RNF208 QSOX2 LCN10 WDR5 TSC1 DPH7 SURF2 ENTPD2 LCNL1 PTGDS ADAMTS13 CEL RPL7A DNLZ NDOR1 TPRN PMPCA ZMYND19 LCN8 EDF1 INPP5E CACFD1 DIPK1B SOHLH1 FCN2 ANAPC2 NACC2 NOTCH1 BRD3 NPDC1 LCN6 MRPS2 RABL6 MRPL41 TOR4A UAP1L1 SLC34A3 FCN1 AK8 LCN15 COL5A1 FAM163B PHPT1 GPSM1 NOXA1 SURF1 CLIC3 REXO4 SEC16A C8G GFI1B NRARP NELFB SURF4 MAMDC4 LHX3 ABCA2 ARRDC1 MED22 SAPCD2 PNPLA7 PPP1R26
Column: 41598_2017_9765_MOESM2_ESM.xls-Sheet1-Unnamed_11
Caption: containing all the data used to prepare this figure is found in Supplementary Table **2**  Supplementary Table 2

Genes (109): WDR5 TUBB4B CLIC3 SSNA1 EXD3 GTF3C5 DPP7 SARDH STPG3 SNAPC4 QSOX2 LCN15 MAN1B1 PTGDS OBP2B SAPCD2 SURF1 EHMT1 LCN12 FBXW5 PPP1R26 DNLZ SURF4 GFI1B RNF208 COL5A1 CYSRT1 SURF6 ENTPD2 NELFB RABL6 NSMF SURF2 INPP5E UAP1L1 NOTCH1 PAEP CAMSAP1 TMEM250 PMPCA PHPT1 GPSM1 EGFL7 ARRDC1 MRPS2 DPH7 TMEM210 FCN2 CARD9 FAM163B GRIN1 SEC16A BRD3 KCNT1 AJM1 ADAMTSL2 SLC2A6 CEL TMEM203 C8G LHX3 LCN10 ABCA2 CCDC183 DIPK1B RALGDS LRRC26 NOXA1 SLC34A3 VAV2 FCN1 UBAC1 REXO4 TMEM141 AGPAT2 SOHLH1 ANAPC2 GLT6D1 MYMK TSC1 EDF1 MED22 GBGT1 PIERCE1 ENTPD8 ADAMTS13 LCN8 MRPL41 DBH ZMYND19 TOR4A TPRN ABO CACFD1 OLFM1 PNPLA7 CIMIP2A MAMDC4 PAXX TRAF2 NPDC1 CACNA1B NRARP NACC2 ENTR1 AK8 NDOR1 FUT7 RXRA
Column: 41598_2017_9765_MOESM2_ESM.xls-Sheet1-Unnamed_12
Caption: containing all the data used to prepare this figure is found in Supplementary Table **2**  Supplementary Table 2

Genes (107): CCDC183 TMEM203 GBGT1 PHPT1 ZMYND19 TMEM141 ABO SURF6 AK8 DPP7 RXRA ENTPD8 FAM163B EXD3 PAEP RNF208 ADAMTS13 SURF4 ENTR1 FCN1 TSC1 CACFD1 GFI1B CARD9 LCN10 NELFB RABL6 RNF224 SLC34A3 SNAPC4 SARDH LCN15 AGPAT2 REXO4 NPDC1 GTF3C5 PPP1R26 QSOX2 SLC2A6 LCNL1 SSNA1 BRD3 CLIC3 STKLD1 LCN8 SURF2 MAMDC4 SOHLH1 LCN6 EHMT1 SURF1 TOR4A EDF1 MRPS2 NACC2 DNLZ LHX3 TMEM210 GLT6D1 PMPCA DBH NOXA1 ANAPC2 PTGDS UBAC1 KCNT1 MED22 TPRN SAPCD2 LCN1 ADAMTSL2 LCN12 CYSRT1 VAV2 MYMK TRAF2 OLFM1 NDOR1 MAN1B1 COL5A1 C8G MRPL41 FBXW5 WDR5 ENTPD2 CACNA1B NOTCH1 DIPK1B ABCA2 GPSM1 LCN9 GRIN1 PNPLA7 CAMSAP1 INPP5E LRRC26 FUT7 RALGDS ARRDC1 DPH7 CEL SEC16A UAP1L1 NSMF RPL7A EGFL7 CIMIP2A
Column: 41598_2017_9765_MOESM2_ESM.xls-Sheet1-Unnamed_13
Caption: containing all the data used to prepare this figure is found in Supplementary Table **2**  Supplementary Table 2

Genes (118): EXD3 DGCR2 TPRN NOXA1 BCL2L13 AGPAT2 UAP1L1 GBGT1 ABCA2 CLDN5 RXRA ZDHHC8 NACC2 GTF3C5 SURF6 ARVCF CDC45 CLIC3 ESS2 DPP7 TRAF2 DIPK1B HIRA VAV2 SLC25A18 SLC25A1 P2RX6 TOR4A RANBP1 PMPCA FAM163B MAN1B1 CARD9 DGCR8 ABO SURF4 REXO4 ARRDC1 GRIN1 GLT6D1 ADA2 IL17RA SOHLH1 CLTCL1 ENTPD8 MRPL41 SAPCD2 ZMYND19 LCN6 MYMK CECR2 CACFD1 HDHD5 PNPLA7 TSSK2 CAMSAP1 TSC1 NOTCH1 UFD1 KCNT1 SLC7A4 OLFM1 PEX26 FCN1 GFI1B DBH NELFB LZTR1 RALGDS SARDH LCN15 FUT7 TMEM141 LCN10 NDOR1 TRMT2A LCN9 INPP5E BRD3 DNLZ LHX3 EGFL7 WDR5 SLC2A6 ENTR1 OBP2A AK8 TMEM203 DPH7 LCN1 GSC2 RNF208 SNAPC4 SLC34A3 PHPT1 FCN2 CACNA1B MAMDC4 NRARP THAP7 ANAPC2 ADAMTSL2 GPSM1 LCN8 CEL ADAMTS13 MRPL40 EHMT1 ENTPD2 SSNA1 COL5A1 MRPS2 NPDC1 SEC16A COMT NSMF GNB1L CIMIP2A
Column: 41598_2017_9765_MOESM2_ESM.xls-Sheet1-Unnamed_14
Caption: containing all the data used to prepare this figure is found in Supplementary Table **2**  Supplementary Table 2

Genes (97): REXO4 ANAPC2 DIPK1B ENTPD2 EHMT1 PPP1R26 CACFD1 MRPS2 VAV2 OBP2A C8G AGPAT2 ZMYND19 GBGT1 LHX3 LCN8 TMEM210 DPP7 MAMDC4 INPP5E BRD3 SURF2 TRAF2 KCNT1 UAP1L1 ABCA2 QSOX2 SEC16A TPRN COL5A1 UBAC1 DBH OLFM1 NPDC1 ENTR1 AK8 EGFL7 ADAMTS13 GPSM1 LCN1 SOHLH1 ADAMTSL2 GLT6D1 CEL FBXW5 MRPL41 TUBB4B RALGDS SURF4 NDOR1 TMEM203 PNPLA7 MAN1B1 WDR5 PHPT1 PAEP CIMIP2A TOR4A LCN10 LCN9 DNLZ PMPCA CAMSAP1 NSMF ENTPD8 EXD3 SARDH DPH7 CLIC3 SNAPC4 SSNA1 NACC2 ARRDC1 SLC2A6 FCN2 TMEM141 RXRA FAM163B PTGDS TSC1 RABL6 NOXA1 GTF3C5 SLC34A3 GRIN1 RNF208 GFI1B NOTCH1 LCN15 MYMK EDF1 SAPCD2 LCN6 CACNA1B CARD9 NELFB LCN12
Column: 41598_2017_9765_MOESM2_ESM.xls-Sheet1-Unnamed_15
Caption: containing all the data used to prepare this figure is found in Supplementary Table **2**  Supplementary Table 2

Genes (105): GLT6D1 SSNA1 CEL ADAMTS13 QSOX2 LCN12 NOTCH1 EDF1 RPL7A SNAPC4 ZMYND19 MYMK NACC2 CARD9 COL5A1 PMPCA NRARP NOXA1 GPSM1 MAN1B1 RNF208 AGPAT2 GFI1B C8G RABL6 VAV2 FUT7 AK8 PPP1R26 TOR4A TPRN CIMIP2A MED22 LRRC26 SURF6 SLC34A3 PHPT1 ENTPD2 CLIC3 LCN8 PTGDS UBAC1 LCNL1 OBP2A NPDC1 NDOR1 SURF4 SOHLH1 CAMSAP1 LCN9 DPH7 OBP2B DBH DPP7 PAEP LCN10 SAPCD2 FBXW5 TMEM141 LCN6 FCN2 SARDH SLC2A6 FAM163B UAP1L1 WDR5 KCNT1 CACFD1 EGFL7 NELFB MAMDC4 OLFM1 CACNA1B RNF224 RALGDS SEC16A NSMF EHMT1 ENTR1 SURF2 ARRDC1 ABCA2 REXO4 CCDC183 TMEM203 RXRA CYSRT1 MRPS2 DIPK1B GTF3C5 GBGT1 BRD3 MRPL41 GRIN1 TSC1 DNLZ LCN15 STKLD1 LHX3 SURF1 ENTPD8 ADAMTSL2 ANAPC2 INPP5E TRAF2
Column: 41598_2017_9765_MOESM2_ESM.xls-Sheet1-Unnamed_16
Caption: containing all the data used to prepare this figure is found in Supplementary Table **2**  Supplementary Table 2

Genes (96): ENTPD8 SURF1 GTF3C5 FUT7 RNF224 AK8 PHPT1 LCN10 ARRDC1 GFI1B CARD9 ADAMTSL2 FAM163B LCN8 LCN9 CACFD1 ADAMTS13 UAP1L1 TMEM210 QSOX2 SNAPC4 EHMT1 MAN1B1 ANAPC2 PMPCA RNF208 TOR4A REXO4 NOTCH1 CIMIP2A FBXW5 DIPK1B ENTPD2 TMEM141 SLC2A6 GPSM1 MED22 ENTR1 CAMSAP1 TRAF2 DPP7 GRIN1 SARDH SSNA1 C8G SLC34A3 LCN15 INPP5E AGPAT2 KCNT1 LRRC26 CLIC3 MRPL41 SURF2 RABL6 DBH LCN1 SURF4 RXRA NELFB NACC2 DPH7 CCDC183 EGFL7 ABCA2 SEC16A WDR5 TSC1 CEL RPL7A PPP1R26 MAMDC4 NPDC1 GBGT1 LHX3 VAV2 GLT6D1 NRARP NSMF SOHLH1 LCN6 UBAC1 BRD3 NDOR1 LCN12 RALGDS MYMK TUBB4B TPRN PTGDS ZMYND19 CACNA1B SURF6 SAPCD2 TMEM203 COL5A1
Column: 41598_2017_9765_MOESM2_ESM.xls-Sheet1-Unnamed_18
Caption: containing all the data used to prepare this figure is found in Supplementary Table **2**  Supplementary Table 2

Genes (92): LCN10 ENTR1 MRPL41 KCNT1 TSC1 ADAMTSL2 TUBB4B CIMIP2A SURF4 FAM163B REXO4 CACNA1B CEL AK8 LCN12 RNF208 BRD3 RABL6 LCN9 INPP5E MYMK SARDH CRLF2 NOTCH1 SAPCD2 PHPT1 EDF1 FBXW5 CCDC183 PMPCA DBH TMEM203 RPL7A COL5A1 FUT7 ARRDC1 LRRC26 RALGDS DPP7 TOR4A SURF6 SURF1 ABCA2 VAV2 GLT6D1 RXRA LHX3 ZMYND19 GTF3C5 MAMDC4 CLIC3 SLC2A6 DNLZ ENTPD2 LCN15 WDR5 MED22 DPH7 UBAC1 EHMT1 SURF2 NOXA1 CAMSAP1 ADAMTS13 TRAF2 PPP1R26 UAP1L1 SNAPC4 TMEM210 OLFM1 LCN6 ENTPD8 NACC2 SSNA1 NELFB NSMF SEC16A NDOR1 DIPK1B CACFD1 CSF2RA EGFL7 NPDC1 C8G CARD9 GFI1B TPRN PTGDS MAN1B1 ANAPC2 GPSM1 GRIN1
Column: 41598_2017_9765_MOESM2_ESM.xls-Sheet1-Unnamed_20
Caption: containing all the data used to prepare this figure is found in Supplementary Table **2**  Supplementary Table 2

Genes (89): VAV2 COL5A1 FUT7 OLFM1 NOXA1 RABL6 FBXW5 ADAMTSL2 CEL AK8 GFI1B NELFB GRIN1 SURF1 EXD3 TMEM141 ADAMTS13 RXRA RNF224 ZMYND19 DPH7 SLC2A6 LCN6 ARRDC1 CAMSAP1 GTF3C5 SLC34A3 SOHLH1 ENTPD2 WDR5 LCN12 GBGT1 CACFD1 MED22 UAP1L1 C8G ABCA2 NPDC1 SNAPC4 RALGDS DIPK1B TPRN GLT6D1 CACNA1B ANAPC2 DBH EDF1 SURF2 BRD3 NSMF TRAF2 ENTR1 FAM163B ENTPD8 NDOR1 INPP5E NACC2 UBAC1 SEC16A KCNT1 SSNA1 EHMT1 TUBB4B MRPL41 PHPT1 PMPCA LHX3 PNPLA7 TSC1 MAMDC4 RNF208 SARDH REXO4 LCN15 CCDC183 AGPAT2 EGFL7 SURF4 NOTCH1 RPL7A PTGDS MYMK TMEM203 GPSM1 LCN10 MRPS2 PPP1R26 CIMIP2A TMEM210
Column: 41598_2017_9765_MOESM2_ESM.xls-Sheet1-Unnamed_37
Caption: containing all the data used to prepare this figure is found in Supplementary Table **2**  Supplementary Table 2

Genes (102): NSMF VAV2 AGPAT2 TMEM210 CAMSAP1 EXD3 TOR4A RABL6 ZMYND19 NRARP PMPCA ADAMTSL2 MRPS2 ENTPD2 DBH DIPK1B SURF6 CYSRT1 UBAC1 GTF3C5 FBXW5 EDF1 FAM163B TUBB4B SAPCD2 RNF208 SOHLH1 ADAMTS13 FUT7 REXO4 SLC2A6 COL5A1 DNLZ TMEM203 NDOR1 KCNT1 GBGT1 BRD3 PHPT1 CEL CACNA1B SARDH ANAPC2 CIMIP2A DPH7 SLC34A3 OBP2B LCNL1 GFI1B SURF4 SEC16A RALGDS ENTR1 ABCA2 PTGDS LCN9 PNPLA7 NOXA1 RNF224 TPRN SURF2 MYMK LCN1 LCN10 CARD9 MAN1B1 LCN15 WDR5 LHX3 LCN6 GPSM1 ARRDC1 NACC2 RPL7A CCDC183 SURF1 MED22 DPP7 NELFB TMEM141 QSOX2 CLIC3 TRAF2 NOTCH1 EGFL7 ENTPD8 GRIN1 INPP5E PPP1R26 EHMT1 NPDC1 LCN8 TSC1 MAMDC4 SNAPC4 CACFD1 OLFM1 MRPL41 SSNA1 STKLD1 AK8 UAP1L1
Column: 41598_2017_9765_MOESM2_ESM.xls-Sheet1-Unnamed_38
Caption: containing all the data used to prepare this figure is found in Supplementary Table **2**  Supplementary Table 2

Genes (75): SLC2A6 GLT6D1 MAN1B1 SOHLH1 SURF4 PMPCA ZMYND19 TMEM203 PPP1R26 PHPT1 ADAMTS13 GPSM1 CCDC183 CEL VAV2 MAMDC4 FAM163B TSC1 DPH7 SURF6 SEC16A EHMT1 FUT7 CACFD1 TMEM210 INPP5E NOTCH1 RABL6 TRAF2 EXD3 MRPL41 GTF3C5 ENTPD2 DBH MED22 GRIN1 NACC2 RPL7A CIMIP2A ENTR1 CACNA1B BRD3 NOXA1 NSMF REXO4 ARRDC1 UBAC1 UAP1L1 NELFB GFI1B SURF2 ADAMTSL2 RALGDS PNPLA7 CAMSAP1 LHX3 MYMK WDR5 EGFL7 KCNT1 OLFM1 SLC34A3 SARDH SURF1 GBGT1 DPP7 QSOX2 NDOR1 MRPS2 TPRN LCN9 SNAPC4 EDF1 COL5A1 ANAPC2
Column: 41598_2017_9765_MOESM2_ESM.xls-Sheet1-Unnamed_39
Caption: containing all the data used to prepare this figure is found in Supplementary Table **2**  Supplementary Table 2

Genes (65): MRPL41 CACFD1 PPP1R26 SARDH KCNT1 EHMT1 AGPAT2 GPSM1 DPH7 SURF1 TSC1 EXD3 CIMIP2A ADAMTS13 RXRA SURF6 GBGT1 FCN2 NACC2 RPL7A CARD9 COL5A1 ADAMTSL2 GTF3C5 NOTCH1 DBH AK8 MYMK RALGDS QSOX2 BRD3 FCN1 VAV2 FAM163B GLT6D1 TMEM141 DIPK1B WDR5 NELFB MED22 REXO4 PNPLA7 SEC16A UBAC1 MRPS2 NOXA1 RABL6 INPP5E LCN9 CAMSAP1 ENTR1 EDF1 TUBB4B EGFL7 SURF2 LHX3 SURF4 OLFM1 GFI1B SNAPC4 ARRDC1 PMPCA CEL CCDC183 SLC2A6
Column: 41598_2017_9765_MOESM2_ESM.xls-Sheet1-Unnamed_40
Caption: containing all the data used to prepare this figure is found in Supplementary Table **2**  Supplementary Table 2

Genes (76): LCN6 ARRDC1 MED22 FCN1 MAMDC4 CEL RALGDS SARDH CAMSAP1 WDR5 EHMT1 VAV2 LCN15 PPP1R26 RPL7A NOTCH1 BRD3 SSNA1 DPH7 FAM163B TRAF2 GBGT1 OLFM1 TSC1 GLT6D1 DBH EDF1 UAP1L1 PAEP RABL6 NDOR1 SURF4 MRPL41 PHPT1 DPP7 CCDC183 ABCA2 AGPAT2 EGFL7 SEC16A INPP5E LCN9 MRPS2 GTF3C5 LHX3 TMEM210 ENTPD2 AK8 GFI1B TMEM141 KCNT1 ANAPC2 SURF2 ZMYND19 QSOX2 TPRN CARD9 PMPCA FBXW5 RXRA ADAMTSL2 DIPK1B CACNA1B ADAMTS13 SOHLH1 MAN1B1 SURF6 SLC2A6 TMEM203 GPSM1 ENTR1 UBAC1 SNAPC4 SURF1 MYMK GRIN1
Column: 41598_2017_9765_MOESM2_ESM.xls-Sheet1-Unnamed_41
Caption: containing all the data used to prepare this figure is found in Supplementary Table **2**  Supplementary Table 2

Genes (112): BRD3 LCNL1 IFITM2 TMEM141 UAP1L1 PMPCA LCN8 TOR4A SCGB1C1 ZMYND19 ENTPD8 NOXA1 SNAPC4 TMEM203 GBGT1 AK8 LHX3 BET1L CLIC3 PSMD13 CCDC183 CACNA1B LCN9 WDR5 ENTR1 DNLZ EHMT1 COL5A1 FAM163B NRARP CAMSAP1 PTGDS SOHLH1 RPL7A GTF3C5 TMEM210 DBH ABCA2 MRPL41 PPP1R26 RXRA SAPCD2 NPDC1 TUBB4B LCN6 SURF2 LCN15 CIMIP2A SLC34A3 EXD3 SARDH TPRN OLFM1 TRAF2 FUT7 MRPS2 NACC2 VAV2 CACFD1 AGPAT2 NDOR1 PHPT1 CIMAP1A FCN1 REXO4 QSOX2 GLT6D1 MYMK ADAMTS13 GRIN1 GFI1B CEL UBAC1 SSNA1 PNPLA7 SURF6 GPSM1 ABO CARD9 PAEP RNF208 ANAPC2 ARRDC1 MED22 LCN12 IFITM5 NOTCH1 SLC2A6 NLRP6 NSMF FBXW5 ENTPD2 INPP5E SURF4 C8G NELFB RIC8A ADAMTSL2 RABL6 DIPK1B KCNT1 LRRC26 RALGDS SURF1 EGFL7 SEC16A TSC1 MAN1B1 EDF1 RNF224 MAMDC4 SIRT3
Column: 41598_2017_9765_MOESM2_ESM.xls-Sheet1-Unnamed_42
Caption: containing all the data used to prepare this figure is found in Supplementary Table **2**  Supplementary Table 2

Genes (93): LRRC26 CARD9 COL5A1 RNF208 ENTR1 MED22 SURF4 SURF6 SLC34A3 BRD3 SOHLH1 RALGDS EDF1 UBAC1 MRPL41 NSMF DPH7 MAN1B1 ANAPC2 PTGDS SNAPC4 PMPCA DPP7 CIMIP2A LCN9 FUT7 NACC2 INPP5E SAPCD2 GBGT1 LCNL1 ABCA2 TMEM141 GRIN1 DIPK1B CCDC183 LHX3 TMEM210 DBH QSOX2 SEC16A C8G VAV2 WDR5 RNF224 UAP1L1 TOR4A CEL ZMYND19 TMEM203 SLC2A6 RPL7A ARRDC1 CAMSAP1 AGPAT2 ENTPD2 FBXW5 EHMT1 TUBB4B GPSM1 CACNA1B NOXA1 ADAMTS13 NOTCH1 NDOR1 MYMK MAMDC4 SURF1 TRAF2 EXD3 NELFB CACFD1 SURF2 RXRA SSNA1 NPDC1 SARDH FAM163B PHPT1 CLIC3 TSC1 KCNT1 REXO4 RABL6 AK8 GTF3C5 ADAMTSL2 PNPLA7 TPRN NRARP ENTPD8 GFI1B GLT6D1
Column: 41598_2017_9765_MOESM2_ESM.xls-Sheet1-Unnamed_43
Caption: containing all the data used to prepare this figure is found in Supplementary Table **2**  Supplementary Table 2

Genes (96): SEC16A CCDC183 COL5A1 PNPLA7 SURF1 FCN1 GBGT1 C8G NELFB LCN6 UBAC1 ENTR1 TSC1 LCN8 KCNT1 NOXA1 DBH ABCA2 SURF2 GRIN1 CAMSAP1 PTGDS VAV2 MED22 SLC2A6 GFI1B ADAMTS13 BRD3 TPRN PPP1R26 LRRC26 DPP7 SURF6 FUT7 TMEM210 ANAPC2 SSNA1 NOTCH1 TOR4A ADAMTSL2 CEL FAM163B ZMYND19 CLIC3 FBXW5 EGFL7 SURF4 TRAF2 TMEM203 DIPK1B SAPCD2 ARRDC1 REXO4 RNF208 GPSM1 RABL6 ENTPD8 NSMF MAMDC4 NACC2 TUBB4B NRARP DPH7 INPP5E AK8 ENTPD2 CARD9 NPDC1 RXRA UAP1L1 LHX3 DNLZ EDF1 SNAPC4 CIMIP2A WDR5 GTF3C5 MYMK OLFM1 RPL7A CACNA1B LCN10 NDOR1 SOHLH1 SARDH RALGDS EHMT1 EXD3 MRPS2 CACFD1 MAN1B1 MRPL41 PMPCA SLC34A3 TMEM141 PHPT1
Column: 41598_2017_9765_MOESM2_ESM.xls-Sheet1-Unnamed_44
Caption: containing all the data used to prepare this figure is found in Supplementary Table **2**  Supplementary Table 2

Genes (94): TMEM210 QSOX2 KCNT1 SARDH RNF224 CACNA1B SLC34A3 NDOR1 WDR5 TRAF2 REXO4 NELFB GFI1B CAMSAP1 NSMF GBGT1 TMEM141 SEC16A DPP7 SNAPC4 AK8 DNLZ RPL7A ENTPD8 ADAMTS13 PTGDS SSNA1 TPRN RABL6 UAP1L1 MAN1B1 FCN2 LCNL1 NPDC1 FUT7 EXD3 ENTR1 EDF1 CACFD1 SURF1 C8G ADAMTSL2 PHPT1 SURF4 EHMT1 SAPCD2 INPP5E AGPAT2 CDC16 CEL RALGDS TSC1 PPP1R26 CCDC183 LCN8 VAV2 PMPCA MYMK GTF3C5 ABCA2 SOHLH1 SURF6 ZMYND19 RXRA DPH7 DBH DIPK1B CHAMP1 GPSM1 NOTCH1 ANAPC2 CIMIP2A GRIN1 LHX3 FBXW5 FAM163B CARD9 COL5A1 EGFL7 UBAC1 UPF3A SURF2 MRPS2 MRPL41 BRD3 MED22 MAMDC4 ENTPD2 TUBB4B NOXA1 ARRDC1 SLC2A6 NACC2 RNF208
Column: 41598_2017_9765_MOESM2_ESM.xls-Sheet1-Unnamed_45
Caption: containing all the data used to prepare this figure is found in Supplementary Table **2**  Supplementary Table 2

Genes (97): CLIC3 GRIN1 REXO4 AGPAT2 PPP1R26 SARDH MRPL41 EXD3 SLC2A6 EDF1 TRAF2 ANAPC2 SURF4 SEC16A CACFD1 ENTPD2 RPL7A NELFB SURF2 KCNT1 NOXA1 CCDC183 DPH7 LCN15 FBXW5 LCN6 SNAPC4 RNF208 GTF3C5 LRRC26 ZMYND19 MED22 RXRA LCN10 PNPLA7 NDOR1 CAMSAP1 NSMF UAP1L1 NPDC1 AK8 SSNA1 DPP7 ENTR1 NRARP ARRDC1 ENTPD8 MAMDC4 SURF6 DIPK1B VAV2 TSC1 C8G MYMK EGFL7 RABL6 TMEM203 SOHLH1 CACNA1B QSOX2 CEL NACC2 DBH COL5A1 OLFM1 BRD3 UBAC1 MRPS2 EHMT1 SAPCD2 RNF224 SLC34A3 NOTCH1 LHX3 PMPCA TPRN ADAMTSL2 TOR4A TMEM141 GFI1B WDR5 RALGDS PTGDS SURF1 DNLZ FAM163B ABCA2 INPP5E TUBB4B CIMIP2A CARD9 FCN1 GPSM1 LCN8 PHPT1 ADAMTS13 MAN1B1
Column: 41598_2017_9765_MOESM2_ESM.xls-Sheet1-Unnamed_46
Caption: containing all the data used to prepare this figure is found in Supplementary Table **2**  Supplementary Table 2

Paper: PMC5571153 (part 1 of 3)
